Paper: PMC6000238
Source: Rummagene, which extracts columns of genes from supplementary tables. Genes are given as human symbols even where the study used another organism, and not in the table's order.

Column: mmc7.docx-0-TAA
Caption: Supplementary Table S5Compilation of CRC TAAs from literature
Genes (33): AKT1, HIP1R, FGFR4, HDAC5, C9orf43, ADSL, CSNK1G2, GOLGB1, CADM1, HMGN2, COASY, AGBL5, CLNS1A, EPRS1, CFAP410, GOLGA4, HMGB1, DAPK1, SLC18B1, HDAC1, BMX, ACVR2B, FAM234A, DUSP8, CTAG1A, HSPA4, EFNA3, BHMT2, IRAK4, GRK7, FAS, HMMR, HSPH1

Column: mmc7.docx-0-TAA_1
Caption: Supplementary Table S5Compilation of CRC TAAs from literature
Genes (35): LMTK2, RIOK1, TDRD6, RBMS1, NEK3, MAGEA3, PDXK, KDR, PDE4A, ITGA6, MKNK1, RPS6KA1, NAP1L1, NUCB1, LMNA, LIMS1, PRKCD, NHSL1, LGR6, PKN1, RBPJ, NFYA, PDGFRB, SDCCAG8, MAPKAPK5, MAPKAPK3, PBK, CERS5, MBD2, PFDN5, PKN2, PIM1, KIF2C, NOXA1, MFAP2

Column: mmc7.docx-0-TAA_2
Caption: Supplementary Table S5Compilation of CRC TAAs from literature
Genes (39): SALL2, ENTR1, TPM4, USH1C, SREBF2, STK4, VGLL4, STOM, SSX2, ZNF768, STUB1, CWC27, TSHZ1, TRIM21, WBP2, RPS6KA2, SCP2, TCF3, NEMF, ZNF700, STARD10, CADM1, TTLL7, TRIM28, TP53, STAU1, TRIP4, SRC, TDRD6, SEC16A, SSRP1, ZNF706, TAX1BP1, TSLP, TAF10, ZNF638, SDCCAG8, UBE3A, ZNF346

Column: main.nxml--DIRAG
Caption: work together, we then analyzed mechanistic bionetworks using IPA. As shown in Table 2, **Table 3**  List of CRC DIRAGs overlapping with published TAAsHDAC1HIP1RHMGN2ITFG3LMNASEC16Ap53
Genes (6): HDAC1, LMNA, HIP1R, FAM234A, HMGN2, SEC16A

Column: mmc8.docx-0-Gene
Caption: Supplementary Table S6List of CRC-associated genes
Genes (21): LYN, FBXW7, MAP2K4, SMAD4, ERBB2, E2F4, MAP2K1, APC, AMER1, ARID1A, BRAF, CTNNB1, IGF2, AKT1, KRAS, AXIN1, MET, MDM2, H2AZ1, EP300, BMPR1A

Column: mmc8.docx-0-Gene_1
Caption: Supplementary Table S6List of CRC-associated genes
Genes (23): PIK3CA, SOX9, NRAS, TCF7L2, MSH2, PIK3R1, MUTYH, SMAD2, MSH6, RAD21, PMS2, PMS1, EPCAM, VEGFA, TBX19, PTEN, VTI1A, MYC, MMP1, SMAD4, RAP1B, MLH1, TP53

Column: mmc3.docx-0-DIRAG
Caption: Supplementary Table S1List of DIRAGs obtained from the class comparison between CRC and control samples (P = 0.01)
Genes (643): MYH11, SINHCAF, AIDA, HIC1, PKD1L1, IDH3B, KCTD13, RNF40, RPAP2, LLGL2, TAOK2, TMC8, HDAC1, NDST2, PABPC1, NUP153, BHLHE40, LZTS2, ADD2, PPP1R15B, BAG6, CFAP418, RPS7, SYTL1, RIOK3, SFTPA1, CLIP1, VCAN, TNRC6B, RPA1, EIF3F, TNS3, RUSF1, RPS19, WASL, PDIA3, LRIG1, UROD, AIP, ADAM8, PLCG1, SRPRA, KRABD3, GLUL, CCND1, CYB5B, SCARF2, NAGK, DEK, CUL1, NCBP3, ANGPTL2, MAP1S, ACAD9, NEUROG3, PSMD8, DYNLT1, IQGAP1, RPL36AL, ISG15, EIF4G1, CLSTN3, TLK2, ELK1, ARCN1, NLE1, BAG1, MAZ, ZGPAT, ARID5A, BLMH, PTPN1, ZNF76, CCDC88C, HTATIP2, LARS1, CCL28, TRIM44, UNC13D, ZNF440, RPL19, ZNF428, FAM234A, FAM13A, NCK2, DNAJC10, TBCD, HMG20B, WDR74, VAT1, ATP11B, RPL28, YTHDC1, PPP1R7, PMS2, ILF3, ZMYM2, GDI1, CAP1, DCHS1, ARID1B, ACADVL, APC, UBXN1, COX7A2L, MICAL3, NECAP2, EPHB3, ACTL6B, GRAMD1A, GOSR1, MTREX, S1PR4, NUCLEOLIN, DPF2, LGALS3, GPSM1, CCT6A, VAV1, TNFAIP8, WASHC1, CAPRIN1, STAT1, PTPRK, LTBP3, LARP4, ERCC3, ACAP1, APBA3, PNPO, DIS3L, NPM1, DFFA, RAI1, TXNDC5, SMCHD1, TCEA1, DLD, SERBP1, RPS6KB2, GSTP1, NFKBID, PHF3, RIPOR1, CTIF, PHF1, MROH7, RASSF5, PRPF8, ARRB2, LDLR, ZNF668, RASGRP2, NBR1, ACIN1, TSC2, RPL27A, PIM3, LPCAT1, UBA1, PLEKHG2, PECAM1, PPP1R15A, KRT8, SNX6, AXIN1, AKR1C4, PLEKHB2, RABL6, ALDOC, PSMB1, POLR2J, CORO7, CPE, SAMSN1, HIP1R, HNRNPA3, UBALD2, SMC4, AP1G2, MYL6, PTCD3, PHC1, LSM14A, MIA2, IDS, NT5C, ERP29, PTBP1, THBS3, TSR1, MEGF8, KLF6, PRKCH, NUP160, MISP, PEX7, CCNL1, NBEAL2, NUMA1, WNK2, KSR1, GYS1, DDIT4, POLE4, AP1G1, LARP1, RANBP2, SELENOP, HSD17B4, TBX21, TAF4B, PDZD4, PUM3, UMPS, TNFAIP2, CABIN1, E2F4, NPEPL1, POLR1D, TTLL1, TACC2, PRKCZ, SEC16A, ZNF384, CTDP1, SEPTIN9, SELENOS, CFAP97, IL16, OTUD1, PPIF, SUPT20H, AHCTF1, RPS27, HMGN2, DCTPP1, CASP1, YEATS2, ERF, HLA-B, ANO9, OAS3, TRIOBP, PIK3R2, PML, COQ6, HNRNPC, SAP130, HGS, DBNL, VMA22, LSM14B, PRKAR1A, RBBP6, RPS25, PKM, USP7, RPS17, GNAO1, OGFR, CEP164, MAP4, RIPOR2, HLA-C, PPP5C, PHAX, ATAD3A, MED21, ANKZF1, TLE5, ARHGAP21, NME2, NMT1, UIMC1, ITGB1BP1, SRSF3, RBM39, CARD8, KAT6A, GLOD4, PRRT1, DNAJA1, KHDRBS1, GAA, COL1A2, LCK, SIN3A, DPPA4, RETREG2, FHIP1B, LIMD2, STIP1, EGR1, PRKCD, ANKRD52, EXOSC1, EHD4, DDX21, MLLT1, UBR4, SPRY1, ANXA7, FBXO41, IMPDH2, ARHGEF16, CPNE8, SETD5, ZCCHC3, BCR, RPL22, DHX9, CAPG, IL32, UBE2N, ECHDC1, PPP1R9B, DDX1, DOCK9, ZNF341, TNRC18, PDCD6IP, TRIM22, ZFTRAF1, NEMF, ARFIP2, CCDC175, FKBP15, RASA4, SORD, SPNS2, SIPA1L3, ARID1A, TARS1, ZNF652, ANAPC2, LMO3, MXRA5, RPTOR, TSLIG3A, LUC7L3, GNB2, HSP90AB1, PRRC1, EIF3G, KPNA2, THOC2, COX6B1, EIF4G2, TUBGCP2, RMND1, SGK2, CMTM3, ULK1, CLTA, UTP14A, ZNF777, ANKRD11, PPFIA1, MFN2, RRS1, EXOSC7, ELMO2, ZNF761, PLVAP, YWHAE, GPI, GTF3C1, NOLC1, TUBB3, CDK16, NFKBIZ, CIC, CDK5RAP1, NSMCE1, BCL9, NSUN2, CYB5R3, HAPLN3, ANKRD12, DUSP1, ETS1, RPL18, MAN2B2, ATXN2L, KCTD2, RSL24D1, COL6A1, JMJD7-PLA2G4B, RAB22A, RPL7, HSPA1A, NIBAN1, CLCN3, PRMT1, EID1, C18orf21, MAST2, EXOSC8, ACSS1, STIM2, RPL37A, TONSL, STMN1, NCOA6, LAMB3, ACAA2, GCC2, LDB1, CPLX1, ATXN1, FKBP8, SP2, FCHSD1, CDR2, KIDINS220, SRA1, HNRNPAB, HK1, CAPN2, LTA4H, MICAL1, HLA-A, HCLS1, MOCS2, IL4R, PDLIM2, CTNNA1, CKMT1A, GNL3, STAT3, RBM5, TAMALIN, ZNF260, ARHGEF1, DDX23, RPIA, DYNC1H1, ABCA3, PRDM1, CIAO1, IVNS1ABP, VIM, MAPRE1, HNRNPM, SNF8, TPX2, CEMIP2, USP36, MIOS, TLE1, DDX24, VCPIP1, SBF2, CDH2, LMNA, MAP7D1, SGSH, RAP2C, HEXD, MSH2, POMP, TAGLN3, RPS10, IMP4, SH2D2A, DPYSL3, NFKB2, GSDMD, TLN1, LTBP2, CNOT2, ASPSCR1, PIK3C2B, PIDD1, SSR2, TREX1, ATP5MC3, CCT5, TPI1, PRPF3, IRF8, FBLL1, SYNRG, ADAR, AURKAIP1, ZBP1, ARHGEF3, ZNFX1, FNDC1, PPA1, DUSP14, SRRM2, DUSP10, ZFP36L1, FCGBP, PLIN3, SMPD4, PRDX3, CPNE1, PFKL, CHD3, PIN1, NELFE, EEF1D, NRBP2, LPIN2, CYC1, CLIP2, RUVBL2, SQOR, BRD3, DGKZ, TCF3, CSF1R, NPLOC4, RAPGEF1, GFUS, ARHGEF9, PSMC4, FLOT1, NAGLU, PDPK1, ZNF358, KDM4A, MCM6, AP3D1, BICDL1, MYO9B, REV3L, FPGS, BABAM1, UBXN6, EMSY, UBE2A, FBXO7, WDR13, P2RY11, SMC1A, TRAF1, DIDO1, THBD, MSN, KCTD5, CLU, MANSC1, NSMF, RESF1, THBS1, PDRG1, ZSWIM8, DNAJA2, DDX27, ELF1, MRPS22, SURF6, JUNB, PRKACA, CTNND1, PPP1R18, POLR2L, SLC25A29, CDK9, BAZ1A, PIK3CD, SRI, NARF, KLF2, BCAS2, MTCH2, ZNF672, ADAM15, PLXNA1, OGFOD3, RAB14, UBXN4, SNX17, FAM117A, SUOX, SSRP1, HNRNPA2B1, LAMA5, JUND, RAB43, SPSB3, ST3GAL3, RABGGTB, FERMT3, ARPC1B, LYAR, CASP8, ATP5PD, DCAF5, SSH3, EDC4, FAM204A, HARS1, COL3A1, AHNAK, ZC3H13, BIN3, SFTPB, CHMP1B, NR1H2, UBB, TRIM28, XPNPEP3, ERBB3, CIAO3, BRPF1, MBD1, NDUFA13, RSL1D1, IRF9, GIMAP5, CRNKL1, NPM3, DIAPH1, GBP5, ZNF7, FLNB, KIF2A, TNFRSF4, TBCC, ZNF335, PRP4K, STUB1, ZNF837, PNMA1, ARHGAP26, TGOLN2, DAXX, INTS1, WDR73, BCLAF1, THAP4, PTPRF, EHD1, RASSF1, HNRNPDL, YWHAZ, PPP1R13L, PKD1

Column: mmc6.docx-0-Unnamed_0
Caption: Supplementary Table S4List of antigens overlapping between DIRAGs identified in this study and SEREX antigens
Genes (23): AP1G2, BCR, CCT6A, CCT5, DBNL, CCNL1, ACIN1, AP3D1, ANKRD11, ASPSCR1, CTNNA1, COL3A1, ARPC1B, RABL6, DHX9, CPNE1, CPE, DDX21, BRD3, ARCN1, AURKAIP1, ZFTRAF1, BAZ1A

Column: mmc6.docx-0-DNAJA1
Caption: Supplementary Table S4List of antigens overlapping between DIRAGs identified in this study and SEREX antigens
Genes (19): EEF1D, GBP5, KRT8, DNAJA2, GOSR1, HIP1R, GCC2, MAZ, LYAR, GNL3, IL16, HMGN2, HMG20B, EPHB3, SUPT20H, EIF4G2, ERBB3, FBXO7, HK1

Column: mmc6.docx-0-MSN
Caption: Supplementary Table S4List of antigens overlapping between DIRAGs identified in this study and SEREX antigens
Genes (22): RBM5, RAI1, NARF, OGFR, RBBP6, NCOA6, RANBP2, MYO9B, NELFE, NAGK, PPP1R15A, NDUFA13, PHF3, PKD1, NSUN2, MYH11, RNF40, RPL18, PRKAR1A, NME2, RPL37A, PTBP1

Column: mmc6.docx-0-RPS27
Caption: Supplementary Table S4List of antigens overlapping between DIRAGs identified in this study and SEREX antigens
Genes (19): THOC2, STUB1, RSL1D1, SURF6, SIN3A, TLN1, UBB, SSRP1, WNK2, UTP14A, TCF3, TNRC6B, VIM, TREX1, TPX2, RUVBL2, STIP1, SCARF2, YWHAZ
